Gene lists read by software from the paper's tables and supplementary files (Rummagene). Names were converted to human gene symbols, whatever the organism studied; row order is not kept.

Genes (20): GPR107, GPR160, GPR37, GPHRB, GPRC5A, GPR137, GPR180, GPR3, GPR108, GPRIN1, GPR63, GPR176, GPR75, GPR27, GPR161, GPRASP2, GPR137B, GPR137C, GPR157, GPHRA
Column: jci-136-190754-s146.xlsx-Sup_Fig_8A-Unnamed_0

Paper: PMC12807480
